Paper: PMC7793767
Source: Rummagene, which extracts columns of genes from supplementary tables. Genes are given as human symbols even where the study used another organism, and not in the table's order.

Column: Table_2.docx-0-Upregulated_genes_in_the_pancreas_of_AA_vs_controls_1
Caption: were changed by ≥2-fold in the pancreata of AA+ compared to controls (Figure 3A; **Supplementary Table 2**)  Click here for additional data file
Genes (59): CEACAM6, CFAP45, MBP, KRTAP5-5, ERAP1, PLSCR2, S100B, CSMD3, H2AZ2, PPY, HRCT1, DOK6, NXPH3, TM4SF5, CALB1, KRTAP5-8, OOEP, ANKRD30B, PHLDA2, SP5, RNF112, LRRC39, ADGRL3, RPSA, TBX3, SLITRK6, KRABD1, SIX1, PPEF2, HOXA2, EGLN3, MSC, ETV5, CRIPTO, TRIM24, PSPH, NHS, IL33, MPPED1, PGC, BCL2L15, FOXA1, SCRG1, C1QTNF1, RAD21L1, BMP7, CHIC1, NPR3, PTPN20, ABHD12B, NELL2, GLP2R, MS4A8, DDX43, AGMAT, PHYHIPL, SMPD3, CADM2, UTP11

Column: Table_2.docx-1-Downregulated_genes_in_the_pancreas_of_AA_vs_controls
Caption: were changed by ≥2-fold in the pancreata of AA+ compared to controls (Figure 3A; **Supplementary Table 2**)  Click here for additional data file
Genes (87): DKK1, PCDHGA5, PRSS50, TRIM48, ADAMTS16, CDH23, PLXNA4, CCDC163, COL19A1, GREB1L, ZNF208, SEZ6L, CLEC4D, TRPM5, SPAG17, SLC25A21, ZNF577, STX1B, OR4C45, PGGHG, ZIK1, DNAH12, CTNNA2, BTBD8, SAXO2, ISX, TTN, CD180, SULT6B1, PLD1, NPY1R, EXOC5, ANGPTL4, SLC45A2, RGS16, TLE1, DNAH9, ICOSLG, CRH, FBXO31, SFRP4, KANK1, IRX2, MAGEB1, PLPPR5, WFDC9, GALNT9, IL4R, PHACTR3, ABCB9, IRX1, SCIMP, CDH18, SPATS1, CCDC141, SSC4D, KCNC1, PATE2, GCG, TMPRSS11E, CELA1, DERL3, PDK4, MPPED2, DEFB108B, CCDC62, DDIT4, HAO1, CILP, CCDC40, PAGE2B, SIM1, CRTAM, TSPEAR, NME8, GNLY, ZFHX2, ST6GAL2, FCGR2B, SYTL4, SLC25A34, NOL4, BHLHA9, ABTB3, DUSP1, AMIGO3, ZC3H11D

Column: Table_1.docx-0-Gene_Symbol
Caption: changed by ≥5 fold between male and female subjects were removed from the analysis (**Supplementary Table 1**)  Click here for additional data file
Genes (10): RPS4Y1, RPS4Y2, DDX3Y, ZFY, KDM5D, HMGCS2, USP9Y, EIF1AY, GYG2, UTY

Column: Table_3.xls-Supplementary_table_3-Unnamed_1
Caption: downregulated were changed by ≥2-fold in the pancreata of T1D patients compared to controls (**Supplementary Table 3**)  Click here for additional data file
Genes (152): COL8A1, CPLX2, CTNNA2, ASCL2, CELF4, ABHD16B, DBX1, CNGA3, CNN1, DDX43, CCDC73, CCDC85A, CFH, ASB9, COL4A5, CLDN5, DEUP1, ACTRT1, ANKRD33B, AKNAD1, C8orf88, CBR3, BMPER, ANGPTL8, ABRA, BMP5, APOH, ZC3H11D, ABO, ABCC9, ARHGAP23, CDH23, CXCR3, CDH13, CHI3L2, CPED1, CACNA1C, ASB2, ADAM19, BNC2, C3AR1, ATP2A1, CLSTN2, AEBP1, CERS3, CTSG, CENPVL2, ANKRD2, CFHR3, BEST3, DDR2, BMX, CHAC1, C6orf52, SPATA46, BLOC1S3, NOCT, CD3D, AOC3, ACP3, APOB, COL4A6, ADRA1A, CCDC152, CCL19, C1QTNF1, AMIGO3, CYP3A5, CCL23, ABCB9, C1orf185, COL12A1, C1QL1, ALDOB, CABP7, CEMIP, CD28, AKAP12, CYP3A7, CHIC1, ANK1, CADM2, CPZ, ANGPTL4, CSRP1, ACTA2, CCDC141, ABCB5, C22orf42, INSYN1, ABCC8, ARG1, CCDC3, CNTN5, CCL21, ADAMTS5, CFC1, ECRG4, ATP10A, ADH1A, ATP6V0A4, CSMD3, DCD, COLEC12, CXCR6, CER1, ADCYAP1, BSND, CD247, CPXM2, CD38, CCL14, ATCAY, ACMSD, CLUL1, ARHGAP6, CXCL9, CADM3, ATP1A2, CCDC163, ADAMTS16, ANGPT2, CCDC40, COL14A1, CYP11B1, ANKRD29, CPXCR1, DAPL1, ACTG2, BHMT2, ACOXL, AGTR1, DDAH1, CD109, AFAP1L1, ANGPTL2, CP, ANTXR1, AGPAT4, PALM2AKAP2, CCNI2, CHST8, C1QTNF8, DACH2, CD300C, ABCA6, DDIT4L, CPLX4, ACE2, CCDC83, CNTNAP3, ABCA8

Column: Table_3.xls-Supplementary_table_3-Unnamed_5
Caption: downregulated were changed by ≥2-fold in the pancreata of T1D patients compared to controls (**Supplementary Table 3**)  Click here for additional data file
Genes (131): DNAH9, INHBA, LCK, FRZB, KRTAP19-5, FGF2, LAYN, HSPB2, LEPR, DNAAF1, HOXA7, IGF2, DEFB107A, EIF4G3, FAT2, DNHD1, FOXI1, HEY2, ENTPD8, HRCT1, HS3ST6, KCNA6, HAO1, KLHDC8A, FAM107A, HOXB5, ISX, IGSF23, GPR158, INS, FAM169A, DHRS2, DOK6, DRAXIN, GPR88, HMCN2, GREM1, INS-IGF2, DLK1, GPHA2, GSG1L, KCNQ4, IGFBP3, G0S2, EDN2, KCNG3, ITGA8, IL12A, FGF13, FBXO32, DGKB, ADGRG5, EMX2, GAD2, KRT24, HHATL, ETV5, GSG1, KIF23, GAB4, LAMB4, ITGB3, HPCA, HCN4, GSTA2, GJD2, HOXA2, GPR6, H2AZ2, FZD7, HAPLN2, GPR61, FAM209B, DSPP, GRIK3, EYS, ELAVL4, KCNF1, IRF8, EGLN3, DPYSL3, KCNJ6, HTR2B, EPN3, IRGM, ITK, IFNK, FOXL1, EBF3, EDN3, IAPP, IL33, GRID1, FOXA1, GJC3, HOXA3, FRAS1, G6PC2, GRM8, ECSCR, GBA3, KLRB1, HSPB7, HDC, FST, L1TD1, FAM222A, GPSM1, HHLA1, KRT28, SAXO2, GBP5, DEFB108B, DEFB103A, IL2RB, GZMA, JAKMIP1, FCN3, GOLGA8O, HS6ST3, GAST, FAT4, DYNAP, FSTL3, GNAS, SHISAL2B, GCGR, IGDCC4, EIF1AY, EDNRA, NALF1

Column: Table_3.xls-Supplementary_table_3-Unnamed_9
Caption: downregulated were changed by ≥2-fold in the pancreata of T1D patients compared to controls (**Supplementary Table 3**)  Click here for additional data file
Genes (106): MRPL23, OR10A5, OLIG3, OR9H1, PLA2G2A, PNLIPRP1, PLK5, P2RY1, LRRC10B, OR2J2, OR13C5, LTF, LRRC71, NCAM2, OMD, MYH11, ADGRL3, MAGEC3, OR2B6, PAMR1, MYRF, MSMP, NGB, MT-ND6, MS4A8, NTMT2, POTED, MME, NOX4, NR0B1, NPY, LRTM1, LOXHD1, LTBP1, OGN, NAT16, PFKFB2, NOL4, PARD6G, PNLDC1, OR3A2, OR4M1, MEOX2, OR10G9, OR4C45, LRRN4CL, LINGO2, OR4S1, NELL2, PADI2, OXGR1, MPP1, PHYHIPL, LRRC14B, MGAT4C, MYL9, NUDT11, PDE4D, LRRC39, MRGPRF, OR1J2, PDE4B, NHS, PCDHB6, NKAIN2, OR8A1, NLRP9, IRAG1, MPL, PBK, NTRK3, PGM5, PARVB, MYLK, PCDH9, OVOL1, MMRN1, OOEP, PEG3, MIEF1, PCSK1, MYO3A, NRIP3, NTNG1, OR52L1, PLCD4, NKX2-2, PKD1L2, PCOLCE2, NT5DC4, MSR1, MYLK2, MAPRE3, OR2T33, NPR3, PAGE2B, OR2D2, MUC3A, OLIG1, MYOT, PIWIL2, MROH7, PIM1, MPZ, MEI1, MRO

Column: Table_3.xls-Supplementary_table_3-Unnamed_13
Caption: downregulated were changed by ≥2-fold in the pancreata of T1D patients compared to controls (**Supplementary Table 3**)  Click here for additional data file
Genes (136): UMODL1, ZNF365, SLC30A8, PPM1L, TRIM40, SIM1, USP51, TBX1, TMEM158, THEMIS, RBMX, VEGFC, SLC45A2, TTYH2, PRELP, ZNF81, RPSA, SHE, UNC5A, SPTSSB, SYNPO2, STXBP5L, TRAT1, TTN, RHBG, TMOD1, RERGL, SUSD4, TMPRSS11E, RTN4R, ZNF521, SH2D4B, TGFBR3, PRICKLE3, SLC5A4, SPTB, SLC25A34, TXLNB, ROBO2, PTGIS, SLC35D3, SUSD5, SCRG1, TRIM54, SYT4, SCIN, RSPO3, TRIM24, PPP1R1A, XKR5, TNFRSF10C, RGS16, SIGLEC11, SLC6A12, TMEM196, TMEM213, ST6GAL2, STAB2, STX1B, SPATS1, SLN, TTLL9, RPA4, TCF7, SOX30, STX1A, PRAMEF8, TSPAN11, ZFHX2, YJEFN3, SPINK13, TIE1, STK31, SLC25A48, PTPRN, TXNRD3, SULT2B1, TRPM6, TFPI, UCHL1, ZFPM2, SHOX, RBM3, THBS2, PRRX2, SPATA9, PROS1, SEMA3D, SLC16A1, SYT7, WIF1, TLE1, RALYL, TSPEAR, SLITRK6, TCHHL1, PRSS38, PRSS50, SYT13, TFF3, PRR18, PRRX1, TSLIG1, SLC22A11, SYT6, S100B, TMEM270, SHROOM3, STON1-GTF2A1L, SSC4D, TBX21, SLC18A2, TMEM35A, RCL1, SLC17A6, SLC2A4, SOX13, TCERG1L, WDR25, UBXN10, SH2D6, UNC5CL, SYN2, STARD9, PPM1E, SYNM, TDRD9, SLC25A41, NECTIN4, ZNF497, RASGRF1, RNF182, SLC24A3, SHC4, WFDC9, RASL12

Column: fendo-11-609271.nxml--Genes_associated_with_T1D_T2D_metabolism_or_obesity; fendo-11-609271.nxml--GWAS_genes_changed_in_AA_vs_controls
Caption: changes in eight out of 29 genes examined (Figure 4, Supplementary Figure 2, and **Table 5**)  Microarray and QPCR data for biologically relevant genes that are differentially expressed in the pancreata of AA+ and T1D patients vs. controlsGeneCADM2BCL2L15ERAP1ETV5KANK1SIM1PLXNA4TRPM5ABCB9Biologically relevant genes: upregulated in AA+ vs. controlsPGCCEACAM6CALB1S100BSMPD3IL33Biologically relevant genes: downregulated in AA+ vs. controlsCRHPDK4ANGPTL4SCIMPSEZ6LICOSLGPLD1GNLYCRTAMCD180FCGR2BCLEC4DIL4RRGS16
Genes (29): KANK1, IL4R, CLEC4D, IL33, FCGR2B, SMPD3, CRH, PLD1, CEACAM6, SEZ6L, PLXNA4, S100B, BCL2L15, CALB1, PGC, CRTAM, ICOSLG, ANGPTL4, SIM1, ABCB9, RGS16, GNLY, CD180, PDK4, CADM2, TRPM5, SCIMP, ERAP1, ETV5
